Paper: PMC11023157
Source: Rummagene, which extracts columns of genes from supplementary tables. Genes are given as human symbols even where the study used another organism, and not in the table's order.

Column: lqae033.nxml-Table_2-Gene
Genes (13): AIM2, ATM, CHEK2, DLEC1, EWSR1, FANCM, LEPR, PDGFRA, RBBP8, RECQL, SEC23B, TP53AIP1, TSC2
